Source: Rummagene, which extracts columns of genes from supplementary tables. Genes are given as human symbols even where the study used another organism, and not in the table's order.

Genes (8): PLA2G7, STC1, BPIFA1, TXNIP, OMG, KRT14, S100A7, GAPDH
Column: Table_2.xlsx-Supp_Table_2-Target
Caption: # 1725120 using primers targeting OMG, KRT14, STC1, BPIFA1, PLA2G7, TXNIP, and S100A7 ( **Supplementary Table 2**)  Click here for additional data file

Genes (7): BPIFA1, PLA2G7, KRT14, S100A7, STC1, TXNIP, OMG
Column: Table_5.xlsx-Supp_Table_5-Unnamed_0
Caption: (left panel). The detailed changes in genes expression analysis by qPCR is shown in **Supplementary Table 5**  Click here for additional data file

Paper: PMC9744250
